Paper: PMC8698985
Gene lists read by software from the paper's tables and supplementary files (Rummagene). Names were converted to human gene symbols, whatever the organism studied; row order is not kept.

Column: biomedicines-09-01897.nxml--Biomarker
Caption: healthy controls, 58 CP, 53 IPMN, 56 PDAC early-stage, and 82 PDAC late-stage patients (**Table 3**)  Statistics of individual biomarkers in healthy controls, benign conditions, and PDAC patientsCA-125HE4KRT19FOLR1CEAHGFOPGTie-2CA19-9
Genes (5): WFDC2, FOLR1, KRT19, HGF, TNFRSF11B
